Source: Rummagene, which extracts columns of genes from supplementary tables. Genes are given as human symbols even where the study used another organism, and not in the table's order.

Genes (9): COL1A2, BCO2, FKBP6, TRIM50, PRR16, ADORA2B, ARHGAP10, GFRA3, KCND2
Column: v1.xml-Table_4-Genec

Genes (10): RAB6B, VPS26A, EPGN, MTHFD2L, DCHS2, SUPV3L1, XKR4, MECOM, SLC15A1, COL28A1
Column: v1.xml-Table_5-Genec

Genes (28): DNAAF10, ZNF827, UBE2D2, MNAT1, PTCHD1, PHEX, KCND3, RAB14, COL4A4, TRMT5, LPP, DIP2C, TENM1, ATP10A, ELAC1, ECSCR, STING1, OR2H1, LTBP1, DAPK1, TIMELESS, ATP8A1, NLRP8, CNTRL, BMP4, SGK1, NLRP13, MAMLD1
Column: v1.xml-Table_6-Genec

Genes (9): PDE4D, TENM2, BLK, LTBP1, CDC42, MEX3C, NDUFB6, TOPORS, THEMIS
Column: v1.xml-Table_7-Genec

Paper: PMC4170585
